Source: Rummagene, which extracts columns of genes from supplementary tables. Genes are given as human symbols even where the study used another organism, and not in the table's order.

Genes (5): COX5B, HSPD1, IDH3A, TIMM44, TRAP1
Column: aging-09-2098.nxml--Symbol
Caption: identified 5 gene transcripts and 9 gene probes that showed high prognostic value (Table **3**)  Prognostic value of individual c-Myc targets in human breast cancer patientsHSPD1TIMM44COX5BIDH3ATRAP1

Paper: PMC5680558
